Paper: PMC7446161 (part 1 of 2)
Gene lists read by software from the paper's tables and supplementary files (Rummagene). Names were converted to human gene symbols, whatever the organism studied; row order is not kept.

Column: 12943_2020_1249_MOESM9_ESM.xlsx-shMETLL14-Nearest_Ensembl
Caption: 8238 and 7820 m6A peaks derived from 2225 and 1124 m6A-modified transcripts, of which 74**9**  Additional file 9: Table S4. shMETTL14 m6A experiment peak annotation
Genes (1632): ADAMTS9, CYP2C19, FTHL17, KLF8, PHLDB2, TTC5, COL6A3, LRRN1, SNTN, MRPL3, SVIL, SMARCA2, DAPK1, LRP2, EDA2R, TUSC3, TOLLIP, VWA8, FLVCR1, UBE2L3, PAPPA2, ACTRT1, BTNL8, IL20RB, RAX, TSPAN3, KITLG, REPS2, EPB41L3, SLC2A13, FOXA1, NAA30, PCGF6, KRTAP5-7, ARHGAP25, SPACA3, KIF26B, C12orf75, FSHB, KLHL13, CDC42, CCDC171, ABHD4, KCTD12, SMIM31, CYP7A1, F7, CYP26B1, SYT10, LGSN, DONSON, ANKRD60, PDHX, PCNX1, PID1, ASMT, TMC3, PLEKHG6, GRB14, PYROXD1, ZNF254, FAM168B, NRG3, ERC1, FGFR2, OR4C46, TEX13A, TXNL4A, ACSM6, NPTX1, MGAT4C, ARL6, C3orf49, TBC1D32, VAC14, PDE5A, OR56A5, OR9K2, ERVV-1, SERPINB2, GRM3, HTR1A, EGFR, MEMO1, GFI1, CCDC138, SEC22A, PPFIA1, ACVR2B, WDFY2, SLC5A9, SKA1, OR6K3, DEPDC5, CDH11, TMSB4Y, B3GAT2, LINGO2, MEP1A, TATDN2, ADGRL1, PDGFC, SSTR1, CBFA2T3, IFIT1B, ADCY5, PEX5L, SLBP, WDR47, SLC44A5, NRG1, TTLL11, ENPEP, MS4A13, CMTM8, SPANXN3, PLEKHF2, BCL2L10, NRXN1, MAGEC2, CA10, PELI2, GRID2, GOSR1, N4BP1, TRAM1L1, PRPS2, CPA6, AIMP1, PLSCR5, TFPI, CCDC8, SLC8A1, ZNF133, PRELID2, CPLX2, CTTNBP2, NXPE4, BDH1, SLC22A24, EPHB1, HNRNPD, HFM1, SPRY1, FBN2, ARL6IP6, CEACAM21, ALKAL1, RAPGEF2, NSMCE3, ABI3BP, NEXMIF, SPATA31A5, SEM1, C7orf33, NELL1, AQP4, ADGRG6, TEX11, ABLIM1, UBE2U, TSN, CCDC70, SLC25A32, DLGAP4, NGF, CDH9, TRIM49B, DIPK2B, SLIT3, ACTBL2, LRRIQ1, CD34, GYPC, RTL4, GABRA3, RGMB, ROCK1, RGN, C1GALT1C1L, GRAMD4, ASCC2, PTCHD4, RAMP3, FST, PKHD1, EPHA10, DYNLT3, PCDHA13, STX18, DPP6, CSRNP3, LCORL, CENPE, RGS1, RNLS, PPARGC1A, SPRY3, MTAP, KIAA1210, SFXN5, ZNF644, RB1CC1, KHDC1L, SRD5A2, CHRFAM7A, NTNG1, CNTN6, HMGN5, RAD50, ADCYAP1, FAM13A, GTF3A, FIGN, MID2, RBFOX2, VPS13C, ACOT13, ZC3H12C, IDS, GLRA1, FRMPD4, FABP5, CMTM7, CYLC2, NUDT10, MAL2, RABGAP1L, BCKDHB, CFAP418, ADAM30, PIMREG, ELAVL2, ALLC, PEX7, HNF4G, GHITM, PABPC4L, PELO, KIF2B, NRP2, ZEB1, PEX14, TMTC1, OR14A16, NHS, PABPC1L2B, RLF, EPPK1, TGIF2LY, ZNF326, LMNTD1, LDHAL6A, DCLK2, MARCHF1, PJA2, ACSM3, PBX1, FAM156A, PLD5, ELL, TSPAN2, NCBP1, EPHA5, SFRP2, GDF6, TPBG, DNAH5, SOX6, MYRFL, KLHL29, CREBBP, FGL2, ERC2, CYSLTR1, PLK2, MIB1, ADGRV1, PLXNA2, WFDC13, DNAJC13, FAM47A, B3GALT1, NFASC, MGAT5, UCN3, LRRC3B, SLC6A15, PDGFD, OXGR1, BTBD9, NPAS2, NDUFAF6, ZXDB, CEP70, ANK2, SLC25A31, ZNF692, DAB1, SLC5A4, DPY19L2, NQO1, CDCA2, CHIC1, LMBRD1, TDRD15, ERICH6B, TMEM67, RPL10L, ZSWIM6, FERMT1, UBE2NL, PGAM5, MET, CEP164, EFCAB11, PKHD1L1, EEPD1, OSTF1, NKAIN3, ABRAXAS1, PRSS55, PAX9, CLVS2, ALDH1L1, SORBS2, ARMH4, NRCAM, SOX2, PRICKLE1, NBPF9, SLC37A1, ANKRD30BL, FAM241A, ST8SIA1, MDM4, ARMH2, LNX2, HTR1D, AP5M1, MCC, PIM1, NUDT16, HHAT, SH2D1A, SCG2, BARD1, TLK1, ADAP1, UHRF2, EBLN1, PDE4B, NARS2, TRIM36, NLRP11, SRPX, SPANXN4, ZNF716, SYDE2, PAWR, CHN1, CSN2, KLHL1, CDH20, LYZL4, INPP5A, GALNT13, CFAP20DC, HLA-DPB1, PDLIM5, NEUROD6, ZNF527, PRR16, MSL3, CALCRL, FAM78B, GRM5, NUS1, MAGEE1, LMO3, VCY1B, SLC7A5, MIS18BP1, HRH2, IL5, IPMK, UCHL5, SLC16A7, ST7, ROBO1, PHC3, TTC17, LAMA2, TOX, ARRDC3, SLTM, GOLGA7, MTA3, SNRNP35, KLRG1, CFAP92, UNC45B, CCNH, SURF4, KLHL4, RIMS1, MAP3K12, ZNF438, IL21, CSGALNACT1, OR2AE1, CARM1, OR4N2, SDR42E1, VCY, CTPS1, ACTL7B, UNC13C, UGT1A6, CDCA7, CD86, OR4M2, RBMS3, DRC11, ZNF521, MIPOL1, ST6GALNAC1, TXLNB, DIPK1A, BRINP1, AGK, ORC4, NUBP1, CEP57L1, CDH12, WDSUB1, PRRX2, FOXI2, GRIN2A, NUCB2, ITIH5, TTC1, FAT1, FLRT3, MUC16, CECR2, KCNJ3, GPALPP1, TMEM260, ST6GAL2, QSER1, PBX3, CDKAL1, FCHSD2, PSG9, CLDN3, GPRC6A, PDE3A, HAVCR1, ERCC6L2, IQCJ-SCHIP1, TCIM, OR52N1, POPDC3, DMD, MSN, KRTAP8-1, PCSK9, BEX1, OSBPL10, RABL3, CTC1, MDGA1, ETS1, CD53, MPHOSPH6, FANCB, ELMO1, CLGN, TENM1, ADRA2A, CLK4, MTMR8, OR2W3, KCNAB2, HOXC13, KRR1, TM2D3, EXT1, OR9G4, TPD52L3, KCNE5, ZC4H2, CNTN1, UBTFL1, SYNE1, TERF2IP, THOC2, SLC4A10, CRACR2A, TMTC2, PAX6, GFRA1, TTN, NOD1, MEIS2, RNF217, ABRA, CRISP2, FAT3, JMJD1C, PABPC5, RNF150, C1orf216, MGMT, ASB12, ZFP14, FAM114A2, NCAM2, PACRGL, CEP85L, CAPNS2, OR2T1, HTR2A, PAK5, PRSS56, FBXO15, MYLIP, VBP1, DLGAP1, PTTG2, RIPPLY2, PLAAT2, HDAC8, PDE7B, DHRS7B, ADAM2, EHMT1, SLC23A2, WDR36, CARTPT, OTOGL, GUCY1A2, MORC4, CXCR4, USP46, TMX1, SMURF2, FXYD2, DEGS2, PMCH, XXYLT1, COL6A1, RCHY1, GABRG2, DUX4, IL15, DRD1, OR2T12, SMN1, RAB40AL, ROR1, MARCO, AP3B1, RBFOX1, CYFIP1, SLC35E2B, LSMEM2, CD200R1, HDHD2, RIN3, DENND1A, MOXD1, ZBTB20, HDAC9, LIPF, KIFAP3, MYOCD, CNTN3, OR4C13, SP140L, NECTIN1, TRIM44, ME3, YIPF7, PGAM4, ADAMTS20, LRFN5, OPCML, TMEM161B, OR11H12, ZRANB3, NINL, SEMA6D, CAMK4, PTPRK, PHF3, DCD, DMAC1, SELENOF, UXS1, AHR, CNOT7, GALNT3, GPC4, KIAA1217, STIM2, BARHL2, PRMT6, OR56B4, NT5DC3, STYXL1, EHBP1, C16orf46, CCK, OR8A1, ZXDA, CHRM3, CD96, CDS2, MEIKIN, ADAMTS3, TBR1, HINT1, UGT2B4, GLS, SCN9A, TYW5, XIRP2, SH3GL2, PHOX2A, TIGD4, ZNF280C, USP44, HELLS, EMB, CLASP2, CRISPLD1, AMN, EXOC7, PHYHIPL, EDNRA, SCML4, C4orf33, BRF2, OR6Q1, GAS2L3, ABCC10, DUSP7, BASP1, GNPDA2, SLITRK2, LAMB1, ZNF671, PAGE2, CCDC112, OR5P2, URI1, MEI4, KLHDC7A, PLAC8L1, MRPS30, GUSB, NDP, POLR3B, CCNA1, GAS7, ARL4C, NLGN4X, MARS2, C1QTNF7, CYP3A43, PDE8A, ZNHIT6, CDK5R1, ACKR4, COL28A1, NTRK3, TFEC, FRZB, CAND1, TAC1, NPY4R, PRRG3, UBE3D, FUNDC1, CRH, IL6ST, CCSER1, PRKAR1A, PLXNA4, RFX7, CYSLTR2, SPATA45, EPC2, TFG, PAX8, COL22A1, DEFB115, BATF3, FAM135B, L3MBTL3, TBX18, COL25A1, RHOC, SDHAF1, TXNDC8, TRABD2B, GASK1B, MAP1LC3C, SHISA9, TCERG1, ACMSD, CHRND, ABHD2, MLLT10, SV2C, SEMA3E, MYSM1, DDX31, TRAPPC8, GCNT1, SLC36A4, POLR2M, PIK3C2G, SYT14, TRPS1, HIF1A, MMUT, HERC2, CPNE4, TMEM131L, GOT2, MRPS9, ST8SIA5, MAP2, UMAD1, GBE1, PRSS35, R3HCC1L, C19orf81, OR52W1, IGSF1, BLVRA, MINAR1, ATRNL1, SMYD3, ATP5PF, TMEM202, POC5, SAMD9, ELP4, ZNF267, MTUS2, BMPR2, NMBR, FMR1NB, DNAH9, PREP, CNTNAP3, RAP2C, CHAC2, SYCE1, ITGA9, INTU, JPH1, H2AP, NDST3, BCL2, KCNIP4, FGGY, TENT5C, FAM47B, PCMTD1, HPF1, MED30, SPON1, ANXA10, FAM178B, GPR63, RSRC1, DCN, RHOBTB2, SCFD1, PHLPP1, CELF2, TAF1B, TPTE, MRLN, GIT2, TBX3, RRM1, EML6, PTGS1, ZBTB10, PCDH18, PKDCC, RAPGEF4, PTPN3, ZNF331, CAAP1, CNTNAP5, PCSK2, RASEF, GARIN4, PDE11A, ACACA, NXPE2, CRTAC1, ZFYVE16, AGTR1, NPAP1, FHIT, APOB, KIF21A, CEACAM7, IPO8, PPM1L, REG1A, SP3, NPY4R2, LRTM1, ZNF700, CDK6, MED28, ARX, THTPA, CLMP, YTHDC1, NRG4, ATP5MC3, HHIPL1, PPP2R3A, ZNF557, USP25, COL4A5, CHST7, TLR2, PDHA1, EPHA3, MUC7, CWF19L2, NEBL, STARD4, SH3GL3, ZFHX3, MAGED4, VSX1, KCNH5, NEDD1, OR13G1, SMAP1, LRRIQ4, ATG5, DRD5, UMODL1, SORL1, STPG2, SSBP2, GGACT, DCP1A, RFPL4B, EDEM3, POMGNT2, CCNG1, IRAK1BP1, ACYP2, CHIC2, INPP4B, WDR27, LHCGR, DCLK1, PHIP, GALC, NMU, PKD1L2, UBR1, ZCWPW2, CENPVL1, MTNR1B, PRB1, TEAD1, TBC1D9, PDE4D, CT47B1, TENM4, RIMS2, LRP6, SCP2, SEC14L1, TRIB1, VCAN, ACVR1C, ZNF502, NIPAL1, SPOCK3, AHRR, NKX3-1, CLNK, SORCS1, PRG2, RPS6KB1, PAX1, KLF4, PLCXD1, NMUR2, SLCO1A2, PDZRN4, JPH3, GOLM1, ERAP1, SPANXN1, AAMDC, C11orf87, OR4C15, CMA1, ANXA1, AVPR1A, ADAMTS18, SIGLEC8, TTC7B, CST9, CD163, USP43, SLC25A53, GPR101, PYGO1, KYNU, CPO, CRLF2, KHDRBS3, CNEP1R1, CTNNA2, OR10A6, ACAA2, MME, EED, OR2AG1, SIM2, FBXL17, ELMOD2, SHISA6, PTPRR, REV1, NREP, TSHZ3, SLC9A2, B3GNT5, AQP3, CTTNBP2NL, CHM, OR51F1, RSPO2, TKTL2, GAP43, RAD51B, MYO18B, NOTCH2, UGT8, ZNRF3, NGLY1, CTNNA3, CPEB1, PGRMC2, PREX1, KDELR2, ANO5, GLIS3, OR13H1, RPS29, SRGAP2, TEKT3, PDCD2, CHD6, SLC39A10, SLC2A3, DSE, PI15, PARVB, TMEM132D, RAP1GAP, POLD3, OR1L6, LANCL3, GRIA1, TLR5, TPD52, KIF20B, COPS7B, HHIPL2, LMNB1, MANEA, KIRREL1, NMNAT3, ARHGEF17, MAP4K4, ESRRG, HUNK, PDP1, NRSN1, KIF6, FBXO5, EMC4, ARHGAP42, AGAP1, NDUFA12, CCT8L2, VASH1, STK3, ANXA3, VIPR2, CPLANE2, STXBP6, VWC2, MMP16, SYT16, WAPL, ABTB3, OR10J1, GPRIN2, CDH6, EPS8, EYA4, WWP2, SMIM20, USP26, RCL1, C11orf65, CACNA1C, TACR3, NOS3, FHOD3, INTS4, BICRAL, DROSHA, SPRR4, KCNN3, AMER1, PRKAG2, GRIA3, ABCC4, ARHGAP32, LRIF1, GHR, PTPN5, RETNLB, KCNJ2, ATP4A, PDE1A, FGF14, LYG2, PCLO, C2CD5, TRAF6, EFHC2, FPR2, CYLC1, NEUROG2, RDX, PRG4, DPYSL3, WDR44, NFIC, VGLL2, ST6GALNAC5, HCN1, FBXO21, NUDT11, BRINP3, PPIE, TENT5D, MAGEB18, SPATS2L, FNDC3A, KCNJ15, FBXO7, PLEKHG4B, AKAIN1, ANAPC7, NPS, BICC1, DACH2, SLC22A9, JADE1, NUP35, PRB4, PLCD4, PIRT, EEA1, HRK, GRIK2, RAB9B, CNOT10, SLC25A46, PLD1, EXOC2, AJAP1, ADGRL4, CFAP54, CALN1, RAP2B, OR11H1, LRRC39, AP1AR, CEP128, MAGEB2, CHMP4C, MAGEA10, FOXD4L5, SPOPL, IQCJ, VPS53, ZBTB18, PLCH1, RALYL, WNT10A, CDKN3, NOG, RASA3, ANO6, KCNV1, DLG2, CR1, IPO11, ZC3H10, MN1, NDUFB4, PTN, BTRC, ETV1, TMEM215, DUSP26, RPA4, CHSY3, SOWAHB, LRRC8D, CAMKMT, SNCAIP, ALG10, PHF2, CNTN5, PRDM6, TBXAS1, KRT36, HYDIN, PMAIP1, TEX13C, ZFPM2, ZNF600, EPHA6, OR1G1, MACC1, THSD4, KHDC1, QRFPR, MARK1, ABHD6, PRKD1, HERPUD2, EGR2, BNC2, CFAP70, DEFB126, PRR32, RBM41, SRSF5, LHFPL2, PLA2G4A, STS, POU3F4, ALG10B, YAE1, CSRP3, FNBP4, PLPP3, GCFC2, HACE1, NPC1L1, AUTS2, HTT, DUSP5, HTR2C, ALOXE3, PCDH11Y, NUDT12, DUT, CPXCR1, CRACDL, TPO, CYP4B1, ATL2, AVPI1, BBS9, ETV6, RASGEF1B, BAZ2B, TAFA2, SLC30A10, ATOH1, LRRTM4, CDH2, SPHKAP, SHTN1, RAD18, DCAF12L2, GPHN, SPATA18, NEUROD2, ARHGAP5, TSGA13, COL21A1, IL1RAPL2, CDCA7L, DCAF8L1, HIVEP3, ANO10, CXCL12, WNT8A, SYCP2, SYN2, RASSF10, SWI5, ATP9B, RBP1, RB1, FAM47C, NBPF12, MALL, PRMT2, GALNT1, NELL2, CLVS1, MID1, OBP2B, DAOA, PCYT1B, RUNX1, STRIT1, MYRIP, BANK1, CPNE2, EFCAB3, DDX3Y, ARHGAP12, TRPM2, MGST1, C5orf47, TAL2, DMRTA2, TRNT1, YWHAZ, SLC24A2, TCF24, PRDM13, ACSM4, ABCC12, TBC1D19, OR4C11, TRPC4, VCX, NRBP2, VCX3B, DUSP19, ANKUB1, ABCA13, RGS7BP, LCE6A, VMA21, TSPAN7, DIRAS2, COL4A6, ITIH6, SLCO1C1, LRRC4C, DDX53, DSCAM, UBQLN2, NOVA1, IGSF11, TMEM108, ISM1, EFCAB5, ZNF717, TCEAL5, GABRQ, NCAM1, CSMD3, CXXC4, CALCR, CSNK1A1L, PSAT1, ADGRL3, PRSS21, CDK14, GPR52, NRXN3, CDH7, KLK3, MT1HL1, LDB2, ICAM2, IQCF1, ULK4, SIAH2, SNTB1, EIF1B, OR9A4, TERF2, ELL2, PGM3, TENT5A, LRRIQ3, SPIN4, TUBB8, PLAAT4, PLCL2, TAX1BP1, MECOM, KDM2A, EPHX2, CEACAM4, GALK2, KDM4E, SGMS1, TMTC3, GPAM, ATP2C1, VAV3, ACTA2, EIF3E, TPK1, SOX14, OR51A4, ATP9A, SNAP91, FAM78A, ARF6, SLC60A1, SHANK2, MTBP, IGSF23, NKD1, ROBO2, NDUFC1, RBMS1, CSMD1, CDIN1, JARID2, PEX2, GJA10, OR51Q1, MYT1L, IL7, ADAM7, SUSD4, PTGDR, FSCB, ADCY8, AKR1C3, PSG8, AKT3, OTUD7A, SLITRK6, CFAP47, WNT5A, CNTLN, TDRP, SAMD12, CD320, NAALADL2, BCLAF3, PTGS2, SPSB4, GIMD1, TMEM114, MYO18A, MEX3B, FDX1, FBLN2, SLC18B1, B3GLCT, MEAK7, GEMIN8, CCDC148, B4GALNT1, GMPR, SLC25A13, CCSER2, UBR3, MTMR14, RAB28, LIPN, NACA2, CCDC192, LRRC1, GALNT5, NANOG, TEX47, CNTNAP3B, HTR1B, TRPA1, CCDC196, ADAM29, AKR1D1, MAP3K21, RPL26, RPRM, SMAP2, TMEM117, GABRB2, PIGQ, HACD4, JAK2, C16orf82, LRRC7, DSC3, ANO3, TLX3, PDZD8, CRIPTO3, KCNC2, ECHDC1, MGAT4D, GUCY2F, KCNA4, C18orf54, LBH, DMRT1, XKR9, SESTD1, MAOA, RNF144A, TEKT4, ATP8B3, ANKS1B, HTR1E, SLIT2, B3GNT6, TWIST2, CNTNAP2, ST8SIA2, SPARCL1, LRRN3, CYSTM1, ACER2, SUCLA2, TUSC1, COP1, TECRL, EDA, SAMSN1, VRK2, KRTAP9-4, CHODL, CCDC66, SLC9A7, NPEPPS, VEGFC, KCNU1, TMEM87B, MRGPRX1, LUZP2, EGR1, CSNK1G3, DAZ2, PAX2, DDX18, PCDH17, SESN3, MED4, TIAM2, SH3KBP1, C14orf39, TMPRSS11D, POU2AF2, CYP7B1, RAB5C, SPANXD, FAM227B, PKP1, LRGUK, ST8SIA4, NAV3, FRAS1, BMP2, CAV2, SULF1, SMIM9, PWWP2A, HMOX2, LRRTM1, OR2M2, AMELY, DMRTA1, KLRC1, NPIPA8, CENPK, CENPVL2, TMEM196, HECW1, MBNL3, GOLGA6L1, GFRA2, NTS, FBXW11, BARHL1, SLC26A7, SDR9C7, STARD8, METTL3, MMP13, ESD, POM121L12, TWIST1, OR4A47, ZNF680, EXOG, ITM2A, PRKCQ, MYO16, TMEM181, REG4, SIX2, COL12A1, KCTD16, RXFP2, LRRC9, PNLIPRP1, SLC45A1, PON3, KDR, HDX, CLCNKB, VAMP7, RFX4, XPNPEP2, YJU2, KCTD15, UBE3C, ZC3H12B, COX6C, PYHIN1, HMGB3, XPNPEP1, BCAS3, REDIC1, TRIM43, SMARCA1, NR2E3, SDK1, ZNF561, LHFPL6, AADACL2, CISH, HECW2, CTNNB1, C10orf53, FGF12, APBA1, LY6K, CEP78, OLFM3, ANKRD36, PDHA2, RNF128, PDCD6IP, LDAH, ARHGAP21, RNF180, RALA, GXYLT1, E2F7, POLQ, KCNA5, STAC, DMRT2, TNFSF18, CYRIA, ATF1, DCAF12L1, SAMD4A, FSTL4, CAVIN4, BBS5, SLC22A3, THEMIS, H2BW2, POU4F2, COL19A1, TSPAN8, SREK1, ALAS2, RTN4, FAM184B, PLEKHG3, DCBLD2, XDH, NXF2B, NDUFV2, LPAR4, MYMK, ACOXL, CHRDL1, CD5, SPMIP7, SEC24D, PDE1C, AGA, TBC1D21, SNTG1, TFCP2L1, DIS3, SLC25A33, LHFPL3, FAM185A, PPP1R2C, WDR72, CWH43, ANAPC15, GPR174, BRS3, CDH3, RRBP1, KCNF1, CBLN4, CTBP2, DPP10, CD38, BEND5, RICTOR, METTL14, TBC1D5

Column: 12943_2020_1249_MOESM9_ESM.xlsx-shMETLL14-Gene_Name
Caption: 8238 and 7820 m6A peaks derived from 2225 and 1124 m6A-modified transcripts, of which 74**9**  Additional file 9: Table S4. shMETTL14 m6A experiment peak annotation
Genes (1642): OR4C15, ZNF527, SLCO1A2, SDR42E1, ESRRG, ZBTB20, MAOA, RDX, LYG2, FST, GOT2, GEMIN8, GAS7, VPS13C, OR9K2, ROCK1, RGS7BP, SSBP2, LRIF1, CCDC148, CMA1, COL4A5, ZFPM2, SLC24A2, MID2, FAM184B, ANXA10, PABPC4L, HECW2, MET, TMEM260, PLCXD1, CTTNBP2, PLEKHG6, DCP1A, PIRT, PAX1, ACVR2B, STXBP6, SLC22A3, AHR, DEFB115, TBX18, CNTNAP3, UNC13C, PELI2, MYO18A, SLC4A10, RASSF10, DROSHA, TRIM43, RAB40AL, TRIB1, ACOXL, ITGA9, SLIT3, HMOX2, JARID2, OR10J1, TFG, CPEB1, NRBP2, NKX3-1, LRRC39, TERF2, TMEM215, SYT14, ARHGAP42, PCSK9, STARD8, FBLN2, MORC4, NEXMIF, ZFYVE16, TEAD1, BICC1, OTOGL, SMIM9, SPRY3, OR4F29, NBPF9, ACOT13, EGR1, PTGS1, KCTD15, GAS2L3, PCGF6, HTR1D, TRIM49B, PDE10A, CAAP1, FAM135B, CHRDL1, B3GALT1, TENT5D, DPP10, DRD5, FBLL1, RB1CC1, EDEM3, FAM47C, HTR1B, PCMTD1, WNT10A, ZNF254, ACKR4, CTC1, SPRY1, ETV6, MAGEB2, TECRL, TERF2IP, TGIF2LY, RAD50, PSG9, PDE4D, PHC3, LBH, SRD5A2, NRG1, KIF2B, KIF21A, ANKUB1, CCT8L2, SEM1, CD5, RASGEF1B, GJA10, MGAT5, ST6GALNAC1, AKAIN1, EPHA10, CTNNA2, FNDC3A, VRK2, BCAS3, SLC2A3, NKD1, CREBBP, CMTM7, CARM1, PDLIM5, LRRC8D, ZNF267, KYNU, LRFN5, CD96, RBP1, YIPF7, REG4, DUSP5, CDC14C, ELL2, PHF3, OR56B4, USP25, BARD1, ITM2A, STARD4, ATP8B3, ACAA2, FGFR2, SLITRK2, PDZD8, SNTG1, CARTPT, HMGB3, CDKN3, PAGE2, SCML4, TPD52, FAM241A, RGS1, RNF128, TRPA1, KHDC1L, B3GAT2, OR8A1, CACNA1C, C5orf47, SLC45A1, ABCC10, CPLX2, PEX2, CNTN6, MRPS9, CNTNAP3B, HTR2A, IRAK1BP1, MTMR8, INPP5A, TMEM117, SYT10, FHOD3, BASP1, CNTN3, ST6GAL2, CENPE, ATF1, GCFC2, PLCD4, KLF4, SPANXN3, RNF150, ULK4, WDR47, ANKRD60, ADGRV1, PGM3, BNC2, MYT1L, FOXA1, GHR, CEP85L, ZNF438, RAPGEF2, CSRP3, IL5, KCNJ2, SKA1, PRG4, MRPL3, ANXA1, TPD52L3, RFX4, PRR16, YWHAZ, TWIST2, VSX1, PKP1, TFCP2L1, RPRM, WDR72, MAGED4, GABRA3, VMA21, PIK3C2G, PKHD1, ADGRG6, NCBP1, RABGAP1L, ACYP2, IL15, COL28A1, LRGUK, MEIS2, MACC1, ADAM2, CELF2, HERPUD2, MGAT4D, NTRK3, MUC16, OR10A6, TKTL2, TAX1BP1, SLC37A1, ORC4, OR56A5, HTR1A, MEI4, PCDH17, CDH3, GABRQ, RPS6KB1, NIPAL1, DIPK1A, TMEM181, TAC1, ARHGAP5, ARL4C, CD86, PLAAT4, SMAP1, MIB1, WDFY2, ADGRL1, KCNH5, LDHAL6A, HDX, DYNLT3, SV2C, LRRIQ1, TSHZ3, PRKAR1A, TRIM36, EPS8, THTPA, ELL, MDGA1, QRFPR, TBC1D32, ETV1, NGF, MAGEB18, TSPAN2, SLITRK6, GALK2, OR6K3, FAM168B, KIAA1217, OR11H1, GRIK2, GPRC6A, RUNX1, CPNE4, OR2AE1, MGMT, ACTBL2, MYSM1, VAV3, CLCNKB, PTGDR, CEP70, GALNT5, SMARCA1, IL7, TOX, PEX5L, PPIE, MYRIP, NGLY1, HACE1, DAB1, ZCWPW2, FBN2, ABCC4, HDAC8, CSNK1A1L, NMBR, CD53, FBXL17, SPON1, SPANXN1, KCNIP4, TIAM2, SLCO1C1, RAD51B, TSN, DDX18, ASB12, NEBL, RAB28, EPHA3, SDHAF1, RYBP, CCNG1, SNTB1, LNX2, VCX, PCLO, RBMS3, INTU, OR51Q1, TBC1D19, MEX3B, PYHIN1, CDCA7, SNAP91, LY6K, CD34, ZNF644, CENPVL1, CDH20, CYP26B1, C18orf54, MSN, PDE7B, SLC7A5, MAGEA10, FLVCR1, TLX3, MRGPRX1, PDHX, EEA1, LMNB1, SPRR4, CFAP47, MT1HL1, DCLK1, SAMD12, CTNNA3, DPY19L2, TPK1, ARHGAP21, PDCD2, RTN4, LRP6, ZEB1, GLS, TBR1, CAND1, MBNL3, MEAK7, SCG2, WWP2, C1orf216, EXT1, TEX13C, NDP, OR4C46, PAWR, KLRC1, CLVS1, MAL2, ACSM4, SHANK2, CCSER1, GUSB, SAMD9, FANCB, ZNF700, SLC25A31, PRG2, CYP7B1, PDE8A, PRSS55, C14orf39, METTL14, OR14A16, GPR63, DCN, MYMK, SUSD4, DSE, HIVEP3, LRRIQ4, PTN, KCTD12, CLGN, TMEM132D, CSGALNACT1, CRISP2, ADCY8, CDKAL1, ZBTB10, TM2D3, TEKT4, SULF1, OTUD7A, DUSP19, SLC26A7, ADGRL4, KLHL4, SLC25A46, TMC3, PLAAT2, NPS, KCNJ3, PAX2, C11orf65, KITLG, SPATA18, PGRMC2, AJAP1, KLK3, CPO, OR4N2, ARRDC3, VEGFC, WDR36, GOLGA6L1, RFPL4B, IL1RAPL2, EIF3E, CWF19L2, EYA4, FAM47A, NRP2, NPY4R2, SPATA45, ROR1, LAMB1, LCORL, UHRF2, GALNT1, RTL4, WDR44, ST8SIA2, TRPS1, CRH, HRK, TIGD4, XIRP2, ARMH4, LDAH, ZNF600, PBX3, SCN9A, BDH1, CHN1, CSRNP3, C3orf49, GGACT, APOB, BTNL8, SEC24D, NDUFA12, RIN3, FOXD4L5, KCNF1, SYN2, CDCA2, OR1G1, AIMP1, EDNRA, PHYHIPL, SNTN, DDX53, NUDT11, PTPN3, ZNF561, SMIM20, MDM4, SPATS2L, ACTRT1, PDGFC, ARF6, MAGEE1, MARS2, UBR3, LRTM1, PLEKHG3, ARL6IP6, MN1, PI15, DMD, SYCE1, TCF24, NPAS2, SESN3, RPS29, AUTS2, CRACR2A, CYFIP1, HLA-DPB1, CSN2, SLC5A9, XKR9, PLEKHG4B, LDB2, C1GALT1C1L, MEMO1, AVPR1A, OR2T1, ITIH5, MGST1, GPR174, NMNAT3, TBX3, VWC2, PAK5, VCAN, SLC8A1, CTBP2, EFCAB3, MMUT, NXPE4, SEC22A, PARVB, LHCGR, CTTNBP2NL, ARHGAP25, CNTNAP5, TNFSF18, SEC14L1, DHRS7B, DMRTA1, PELO, ZC3H10, MARCO, CCDC192, HYDIN, PGAM5, RNF180, R3HCC1L, NHS, SLC44A5, FAM185A, CXCR4, COP1, PRPS2, KCNV1, BARHL1, STAC, CEP164, PDHA1, RRM1, CRLF2, TTC5, MMP16, ZNRF3, PKHD1L1, SLC22A24, CXXC4, DUSP7, LRRC4C, GLIS3, NEUROD6, HUNK, SMYD3, ARHGAP32, OR52N1, RALA, ZNHIT6, KLRG1, TUSC3, ADAP1, TRABD2B, ERICH6B, ATP9A, CCDC66, POLR3B, TMTC2, POU2AF2, MED30, GNPDA2, CENPK, ZNF331, CYLC1, ANO10, PDE11A, SLC9A7, RFX7, SLC9A2, CRTAC1, AADACL2, PLXNA2, TFPI, PTTG2, SOX6, DPYSL3, YAE1, ROBO1, S1PR3, RGMB, SSTR1, TPBG, CHMP4C, OR13H1, ZNF680, DUT, RSRC1, AKT3, CLDN3, ICAM2, YTHDC1, RIMS1, PSAT1, OSTF1, TSPAN3, TTC17, ZC4H2, TAL2, CALCRL, ACTL7B, NT5DC3, NACA2, OR51A4, OR4M2, EML6, EPC2, AGAP1, POPDC3, EPHA5, GOLM1, TRAM1L1, CNTN5, PDHA2, C11orf87, HPF1, ARHGEF17, PMCH, SYCP2, FAM156A, HHIPL2, FERMT1, DONSON, ETS1, PLAC8L1, DSC3, CCSER2, SMIM31, SYDE2, LMNTD1, ZNF280C, DEFB126, ADAM30, PDE4B, NAA30, TEX47, ADAM29, ZC3H12B, RASEF, CSMD3, COL6A1, C16orf46, RPL10L, RBM41, KRTAP8-1, SPACA3, GXYLT1, ZBTB18, WDSUB1, CDK5R1, KHDC1, EFCAB5, PRKAG2, TRIM44, AMELY, UBR1, LRRN1, IQCF1, NEUROD2, ABLIM1, CNEP1R1, OR51F1, IQCJ, REV1, N4BP1, GRM5, DCAF8L1, KIF6, PCDH20, MS4A13, ZC3H12C, ANKRD36, OR2W3, SURF4, ADAMTS18, CISH, ALAS2, SYNE1, OR4C13, MTA3, FAT1, RGN, BTRC, BICRAL, GALC, MYO16, C4orf33, PHLDB2, ABRAXAS1, ZSWIM6, CHODL, SLTM, IGSF11, ADRA2A, AGA, SYT16, POLD3, OR4C11, OLFM3, BCLAF3, ADCY5, DUX4, SFRP2, SIM2, ADAMTS20, AAMDC, HAVCR1, ANO5, PDE1A, CYLC2, RALYL, MAP4K4, ISM1, CMTM8, HTR2C, CAPNS2, MARCHF1, STK3, CT47B1, SRPX, STS, TDRP, EDA2R, NRXN3, BMPR2, NUDT12, CAV2, SPATS1, NEDD1, PRICKLE1, ME3, TMEM67, TTN, KRR1, XXYLT1, ARX, TXLNB, MYOCD, DUSP26, CDCA7L, PLA2G4A, PREP, PRELID2, RHOC, COL22A1, ZNF326, MECOM, NAV3, NKAIN3, ZNF502, CDH2, OR9A4, FUNDC1, CD200R1, TCIM, NPIPA8, SORL1, FBXW11, B3GNT5, TSPAN7, NCAM2, MTAP, CD163, PTCHD4, HDAC9, STX18, BATF3, FAM227B, TATDN2, NPC1L1, CSMD1, ABI3BP, NINL, CA10, GOSR1, NREP, TAF1B, CRACDL, CRIPTO3, ACSM3, CDK6, NUP35, EIF1B, RPA4, LIPN, TMEM202, PBX1, INTS4, NPEPPS, KHDRBS3, TRAPPC8, KCTD16, E2F7, CYP4B1, MTNR1B, CHAC2, EGFR, PDE5A, CYSLTR1, PDP1, MAP3K12, EMC4, RB1, HRH2, CPLANE2, NRCAM, SPANXD, LIPF, PRB1, GALNT13, CPNE2, DIPK2B, NECTIN1, UBE2NL, IL20RB, PTPRR, HOXC13, KCNC2, DMRT1, ABCC12, GTF3A, ACER2, NDUFAF6, GIMD1, MALL, BAZ2B, ANO3, AP3B1, CHRM3, UCHL5, ALLC, FAM114A2, BTBD9, C16orf82, FHIT, CEP78, IGSF23, ARHGAP12, VAMP7, CDK14, EXOC2, MMP13, DACH2, ATP5PF, TEX13A, MGAT4C, HINT1, NOG, HNRNPD, TSPAN8, MAGEC2, CR1, ATL2, PRRX2, GFI1, ADAMTS3, COX6C, MEP1A, ATOH1, TYW5, EHMT1, IL6ST, MAP2, CXCL12, PEX7, SH2D1A, LINGO2, RAD18, LANCL3, TMEM87B, TMTC3, DAZ2, FRMPD4, SELENOF, MARK1, OR13G1, CNOT10, PAX8, UGT8, GRB14, RAB5C, NUS1, AP5M1, TDRD15, OR4A47, KCNA5, RAP2C, FSHB, HFM1, TCERG1, EEPD1, PCDH11Y, CCDC112, SLC30A10, SLC25A33, NR2E3, ATRNL1, CHRND, KIFAP3, LRRC7, PAX9, SVIL, CEACAM4, ATP9B, TOLLIP, RXFP2, CLNK, ALDH1L1, GCNT1, COL6A3, TMEM196, NRXN1, TTC7B, SLC6A15, VIPR2, DLGAP1, ANK2, HTR1E, KDELR2, IQCJ-SCHIP1, H2BW2, GUCY2F, PEX14, TUSC1, TEX11, DMAC1, ADGRL3, NUBP1, SPIN4, BCL2, TWIST1, JMJD1C, NELL1, MANEA, CBFA2T3, LCE6A, BRINP3, RBFOX1, SPATA31A5, NOX5, CRISPLD1, KRTAP9-4, VCX3B, SDK1, TSGA13, APBA1, MTUS2, ST8SIA5, ARL6, NPTX1, ALOXE3, CFAP92, B4GALNT1, SLC35E2B, DENND1A, TFEC, SHISA6, MCC, TBC1D21, QSER1, DMRTA2, HTT, AKR1D1, MUC7, PWWP2A, NOD1, GMPR, MED4, LUZP2, PGAM4, CDIN1, GPAM, ERAP1, DRC11, SLC25A32, AVPI1, DMRT2, BARHL2, POU3F4, RRBP1, TMEM108, RCHY1, ALKAL1, LRRC3B, KCNJ15, NQO1, KLF8, GPR101, CHRFAM7A, ZNF557, XPNPEP1, KIAA1210, SNRNP35, ZNF692, OR2AG1, RAMP3, SIX2, ELMOD2, PIGQ, OPCML, AKR1C3, CAMK4, ROBO2, PPM1L, OR11H12, TRPC4, MTBP, THOC2, NUDT10, SH3KBP1, SOX14, RNF144A, ELMO1, EGR2, FAM78B, METTL3, B3GLCT, SLC5A4, NEUROG2, UBE3D, OBP2B, FAM47B, PLXNA4, PLPP3, CECR2, OR9G4, RNF217, CEACAM21, CAMKMT, NOS3, NUCB2, ZXDB, OR5P2, PABPC5, LRRC9, PJA2, CWH43, BLVRA, PACRGL, C20orf203, DNAH5, NMUR2, LMO3, GBE1, VCY, SCFD1, ERC2, TLR2, FAM178B, H2AP, WNT5A, LRRN3, MIS18BP1, PCYT1B, ARMH2, NRG3, SESTD1, NXPE2, PREX1, PLK2, THEMIS, ELP4, RETNLB, DIRAS2, KCNN3, DRD1, GIT2, UBE2U, LGSN, XDH, REDIC1, SMURF2, SWI5, GOLGA7, FRZB, MAP3K21, TTLL11, PTPN5, AP1AR, SPHKAP, CFAP54, NDUFV2, LRRTM1, DEGS2, NLRP11, POMGNT2, UGT1A6, EBLN1, SEMA3E, ATP2C1, REG1A, RFLNA, FDX1, CDH9, IGSF1, HDHD2, FPR2, OR2T12, AQP4, PRDM13, FGF12, CBLN4, MINAR1, EED, PSG8, C19orf81, BEX1, ESD, SLC22A9, JAK2, TENM4, UMODL1, ITIH6, BMP2, TBC1D5, EPPK1, CDS2, RAX, SLC23A2, IFIT1B, C1QTNF7, PTGS2, SORBS2, VCY1B, PRB4, ADAMTS9, NMU, FXYD2, POC5, PRDM6, CEP57L1, FGL2, KIF26B, UBTFL1, CHM, PRMT2, RSPO2, IPO8, BRINP1, ZFP14, GRIA1, PIMREG, OXGR1, PYROXD1, RAP2B, ANXA3, NDUFB4, CCDC8, ANAPC15, RHOBTB2, RBFOX2, PCDH18, FBXO7, SLC25A13, ANKRD30BL, HELLS, KCNA4, KLHDC7A, RNLS, RIPPLY2, ABRA, YJU2, ASCC2, LHFPL3, DDX3Y, COL19A1, DLGAP4, EMB, SLC25A53, PNLIPRP1, LYZL4, CFAP418, ABHD2, NXF2B, GAP43, STPG2, LRRIQ3, XPNPEP2, SPOPL, DPP6, KIF20B, MYRFL, CNTN1, PON3, PCDHA13, INPP4B, CPA6, OR4E1, CCK, GHITM, PRKCQ, ACTA2, HMGN5, TXNDC8, PDCD6IP, UGT2B4, TAFA2, KCNU1, EPB41L3, GYPC, NUDT16, USP46, MID1, SREK1, NAALADL2, TENT5A, CCDC70, RABL3, PRSS21, LRRC1, PMAIP1, CNTNAP2, PPP1R2C, ATG5, TMX1, NRSN1, CHIC1, EPHA6, PAPPA2, CYRIA, ZNF521, PDZRN4, LMBRD1, MAP1LC3C, L3MBTL3, PDGFD, CYSLTR2, LHFPL6, ASMT, GRAMD4, NFIC, PLSCR5, EXOC7, SUCLA2, TBC1D9, PDE3A, ACSM6, TMTC1, CNTLN, PHLPP1, ANKS1B, COL21A1, HECW1, ERCC6L2, FAT3, TRPM2, ECHDC1, CHSY3, CENPVL2, PCNX1, SP140L, B3GNT6, ST6GALNAC5, ALG10, PAX6, CDH6, NTS, GARIN4, DCLK2, STYXL1, ATP5MC3, NDUFC1, C12orf75, CLMP, NDST3, SFXN5, KRTAP5-7, FBXO21, SPARCL1, ADCYAP1, ANO6, ALG10B, SLC39A10, SGMS1, PRSS35, TMEM131L, PTPRK, AMN, SRSF5, TMSB4Y, SLC16A7, GFRA2, FMR1NB, NOTCH2, MME, CLASP2, TACR3, BRF2, ZNF133, PRR32, GABRB2, HERC2, NRG4, TMEM161B, DSCAM, TBXAS1, COL12A1, SMARCA2, MOXD1, KRT36, NPAP1, DNAH9, CHN2, CPXCR1, DNAJC13, FTHL17, RASA3, DCBLD2, ZFHX3, SERPINB2, HACD4, CCDC196, FSTL4, WDR27, KDR, ZNF671, ZXDA, FABP5, BCL2L10, DDX31, HHIPL1, SNCAIP, SPOCK3, CDH11, JPH3, FIGN, CTPS1, GRIA3, SAMD4A, COPS7B, NTNG1, NOVA1, BBS9, PRMT6, SHISA9, PRSS56, AGK, KCNAB2, PLCH1, TLK1, CHD6, EXOG, ST8SIA1, WFDC13, KLHL13, RBMS1, GUCY1A2, TUBB8, AMER1, CD320, TRAF6, UXS1, TXNL4A, EDA, LPAR4, TPTE, GABRG2, MEIKIN, SDR9C7, RAPGEF4, RICTOR, MPHOSPH6, CST9, USP26, FBXO5, TPO, F7, EPHB1, KDM4E, C10orf53, OR2M2, JPH1, CNOT7, KLHL29, FOXI2, CHIC2, C2CD5, FGF14, ERC1, MYO18B, GRM3, SHTN1, PHF2, ST8SIA4, STIM2, PPP2R3A, POLR2M, GPRIN2, PRRG3, ZRANB3, ABHD4, RAP1GAP, SPMIP7, OR1L6, FBXO15, FAM13A, ELAVL2, SORCS1, PDE1C, BBS5, SMN1, EFHC2, PIM1, FGGY, ABTB3, WNT8A, CCNA1, TENT5C, JADE1, KDM2A, GRID2, DCD, DIS3, POLQ, FSCB, SLC18B1, RLF, CALCR, SH3GL3, LHFPL2, UBQLN2, IPMK, IDS, PRKD1, CDC42, UMAD1, TRNT1, LRP2, CLK4, MLLT10, EPHX2, COL4A6, C7orf33, PID1, CCDC138, LRRTM4, SH3GL2, HNF4G, SIGLEC8, OR6Q1, PKDCC, CFAP20DC, NPY4R, NSMCE3, ADAM7, DCAF12L2, VBP1, NCAM1, ACMSD, GPALPP1, AQP3, SMAP2, SLC36A4, PABPC1L2B, SLBP, NBPF12, EHBP1, AGTR1, ATP4A, PLD1, POM121L12, THSD4, BCKDHB, CYP7A1, PHOX2A, VGLL2, GPC4, FRAS1, MRPS30, UBE2L3, LSMEM2, SP3, GALNT3, HCN1, USP43, KCNE5, CDH7, OSBPL10, ACACA, ZNF716, CSNK1G3, EFCAB11, ZNF717, GRIN2A, CCNH, SPANXN4, RAB9B, SCP2, DAPK1, DCAF12L1, CLVS2, PHIP, PLEKHF2, SPSB4, CEP128, CALN1, GCNT4, HIF1A, ENPEP, CD38, GPHN, REPS2, CYP3A43, TMEM114, GLRA1, KIRREL1, SAMSN1, CEACAM7, MRLN, CTNNB1, GASK1B, NARS2, MIPOL1, DEPDC5, SEMA6D, NANOG, GFRA1, OR52W1, FLRT3, SOX2, PKD1L2, GPR52, SLC2A13, COL25A1, KLHL1, SOWAHB, PPFIA1, AHRR, RCL1, VASH1, MYLIP, RIMS2, CYSTM1, FAM78A, PYGO1, CAVIN4, VPS53, NELL2, LAMA2, RPL26, NFASC, TCEAL5, TTC1, IL21, WAPL, SLIT2, DAOA, PLD5, VAC14, HHAT, DLG2, MSL3, ANAPC7, PPARGC1A, SIAH2, BEND5, TMPRSS11D, CYP2C19, TENM1, TEKT3, UBE3C, FCHSD2, GDF6, BRS3, TLR5, CCDC171, PCSK2, MED28, NLGN4X, ABHD6, POU4F2, BANK1, CDH12, CFAP70, USP44, FNBP4, ABCA13, URI1, SLC60A1, UNC45B, CHST7, UCN3, POTEA, ERVV-1, MTMR14, SRGAP2, ACVR1C
